Paper: PMC11301207
Source: Rummagene, which extracts columns of genes from supplementary tables. Genes are given as human symbols even where the study used another organism, and not in the table's order.

Column: main.nxml-Table_2-Gene
Genes (5): TECRL, TECR, SRD5A3, SRD5A1, SRD5A2
